Paper: PMC10152770
Gene lists read by software from the paper's tables and supplementary files (Rummagene). Names were converted to human gene symbols, whatever the organism studied; row order is not kept.

Column: 12886_2023_2950_MOESM1_ESM.docx-0-Target
Caption: Supplementary Material 1
Genes (7): CAV1 CCN1 CCN2 EGR1 FOS ICAM1 NR4A1

Column: 12886_2023_2950_MOESM2_ESM.docx-0-ensembl_gene_id
Caption: Supplementary Material 2
Genes (289): A2M ACRV1 ACTC1 ADAM12 ADAM33 ADAMTS16 ADCY3 ADGRG6 ALB ALDH1A3 ALDH1L1 ALPL AMOTL1 AMOTL2 ANGPTL7 ANKRD1 APOBEC3A ARG2 ATF3 ATP2B2 BASP1 BCAN BDKRB1 BDKRB2 BMAL2 BMP4 BTNL8 BTNL9 C1QL2 C1orf105 C1orf87 C4orf54 C6orf132 CA6 CAMP CAV1 CCK CCN1 CCN2 CDH20 CEACAM16 CHL1 CHST15 CLVS1 CMTM7 CNTN1 COBLL1 COL17A1 COL1A2 COL23A1 COMP CPB1 CPNE4 CRACD CRLF1 CRYBA1 CRYBB3 CTAG2 CTXN3 CTXND1 CXCL10 CYP2S1 CYP3A4 CYP7B1 DAPK2 DBI DEFB118 DEFB119 DENND2A DHRS2 DISC1 DLGAP1 DLL1 DPP10 DRD4 DSP DUSP4 DUSP5 DUSP6 EDN2 EFHD1 EFS EGR1 EGR2 EGR3 EHF ETNPPL ETV4 ETV5 F2RL1 F2RL2 FAM107A FAM20A FAT4 FETUB FGF1 FGF12 FHL2 FKBP5 FN1 FOS FOSB FRMD7 FSHR FXYD3 FXYD5 FZD8 GABRG3 GADD45B GAP43 GBP1 GEM GJD2 GLB1L3 GPC3 GPD1 GPR160 GRAP2 HBA2 HBB HDAC9 HES5 HGF HIF3A HLA-DPA1 HS3ST3B1 HS3ST4 HS6ST3 HSPA6 HTRA1 ICAM1 ID4 IER3 IFI44L IGF2 IGF2BP3 IGFALS IGFN1 IL7R INHA INS-IGF2 ISG15 ISM1 JAG1 KCNAB1 KCNB1 KIR3DL1 KLF15 KLF5 KRT12 KRT13 KRT15 KRT16 KRT19 KRT4 KRT5 LAMA2 LAMB1 LCN2 LEFTY2 LGI3 LIPT2 LMNB1 LOC124902694 LRAT LRP3 LYPD1 MAL MAOA MCOLN2 MED12L MFAP4 MSX1 MUC1 MYLK2 MYMX MYO3B NELL1 NELL2 NOTCH3 NPTX2 NR4A1 NR4A2 NRCAM NREP OLFML1 OLFML3 OR13A1 OR7A5 OR7C1 OTULINL OXTR P4HA3 PAPPA PCDHB11 PCK1 PCSK6 PEG10 PHACTR3 PI15 PIMREG PKD1L3 PLAAT1 PLAAT2 PLG PLPPR1 PMP2 PNMT PPP1R15A PRLR PRODH PROKR1 PRR5L PTGER4 PTPRH RAB33A RADIL RAET1G RAMP3 RASD2 RASL10A REM2 RGS2 RHEX RIMBP2 RP1 RSPO1 S100A1 SACK1A SAMHD1 SCG5 SCNN1A SEC14L6 SELL SEPTIN6 SERPIND1 SERPINE1 SGSM3 SIK1 SLC1A2 SLC1A5 SLC22A8 SLC27A6 SLC47A2 SLC5A1 SLC6A15 SLC9B2 SLCO6A1 SLFN11 SMAD9 SMIM11 SOCS3 SORCS1 SORCS3 SORD SOST SOX5 SPINT1 SPRY1 SPX SRGN STAT4 SUGCT SYNPR TAS2R3 TAT TENT5B TFCP2L1 TFEC TFPI2 TGFBI THBS2 TIPE3 TLDC2 TMEM37 TMIE TMT1A TNC TOX TRIB2 TRIL TSHR TUBB2B UNC5A ZBTB16 ZFP36 ZFP42 ZNF442 ZNF488

Column: 12886_2023_2950_MOESM2_ESM.docx-0-external_gene__name
Caption: Supplementary Material 2
Genes (288): A2M ACRV1 ACTC1 ADAM12 ADAM33 ADAMTS16 ADCY3 ADGRG6 ALB ALDH1A3 ALDH1L1 ALPL AMOTL1 AMOTL2 ANGPTL7 ANKRD1 APOBEC3A ARG2 ATF3 ATP2B2 BASP1 BCAN BDKRB1 BDKRB2 BMAL2 BMP4 BTNL8 BTNL9 C1QL2 C1orf105 C1orf87 C6orf132 CA6 CAMP CAV1 CCK CCN1 CCN2 CDH20 CEACAM16 CHL1 CHST15 CLVS1 CMTM7 CNTN1 COBLL1 COL17A1 COL1A2 COL23A1 COMP CPB1 CPNE4 CRACD CRLF1 CRYBA1 CRYBB3 CTAG2 CTXN3 CTXND1 CXCL10 CYP2S1 CYP3A4 CYP7B1 DAPK2 DBI DEFB118 DEFB119 DENND2A DHRS2 DISC1 DLGAP1 DLL1 DPP10 DRD4 DSP DUSP4 DUSP5 DUSP6 EDN2 EFHD1 EFS EGR1 EGR2 EGR3 EHF ETNPPL ETV4 ETV5 F2RL1 F2RL2 FAM107A FAM20A FAT4 FETUB FGF1 FGF12 FHL2 FKBP5 FN1 FOS FOSB FRMD7 FSHR FXYD3 FXYD5 FZD8 GABRG3 GADD45B GAP43 GBP1 GCNT4 GEM GJD2 GLB1L3 GPC3 GPD1 GPR160 GRAP2 HBA2 HBB HDAC9 HES5 HGF HIF3A HLA-DPA1 HS3ST3B1 HS3ST4 HS6ST3 HSPA6 HTRA1 ICAM1 ID4 IER3 IFI44L IGF2 IGF2BP3 IGFALS IGFN1 IL7R INHA INS-IGF2 ISG15 ISM1 JAG1 KCNAB1 KCNB1 KIR3DL1 KLF15 KLF5 KRT12 KRT13 KRT15 KRT16 KRT19 KRT4 KRT5 LAMA2 LAMB1 LCN2 LEFTY2 LGI3 LIPT2 LMNB1 LRAT LRP3 LYPD1 MAL MAOA MCOLN2 MED12L MFAP4 MSX1 MUC1 MYLK2 MYMX MYO3B NCOR2 NELL1 NELL2 NOTCH3 NPTX2 NR4A1 NR4A2 NRCAM NREP OLFML1 OLFML3 OR13A1 OR7A5 OR7C1 OTULINL OXTR P4HA3 PAPPA PCDHB11 PCK1 PCSK6 PEG10 PHACTR3 PI15 PIMREG PKD1L3 PLAAT1 PLAAT2 PLG PLPPR1 PMP2 PNMT PPP1R15A PRLR PROKR1 PRR5L PTGER4 PTPRH RAB33A RADIL RAET1G RAMP3 RASD2 RASL10A REM2 RFLNA RGS2 RHEX RIMBP2 RP1 RSPO1 S100A1 SACK1A SAMHD1 SCG5 SCNN1A SEC14L6 SELL SERPIND1 SERPINE1 SGSM3 SIK1 SLC1A2 SLC1A5 SLC22A8 SLC27A6 SLC47A2 SLC5A1 SLC6A15 SLC9B2 SLCO6A1 SLFN11 SMAD9 SMIM11 SOCS3 SORCS1 SORCS3 SORD SOST SOX5 SPINT1 SPRY1 SPX SRGN STAT4 SUGCT SYNPR TAS2R3 TAT TENT5B TFCP2L1 TFEC TFPI2 TGFBI THBS2 TIPE3 TLDC2 TMEM37 TMIE TMT1A TNC TOX TRIB2 TRIL TSHR TUBB2B UNC5A ZBTB16 ZFP36 ZFP42 ZNF442 ZNF488
